Paper: PMC9349614
Source: Rummagene, which extracts columns of genes from supplementary tables. Genes are given as human symbols even where the study used another organism, and not in the table's order.

Column: EMMM-14-e15888-s001.docx-0-Gene_name
Caption: the immune response to pathogens and cytokine signaling (Fig 2A and B and Table **EV1**)  Table EV1  Click here for additional data file
Genes (86): IL1B CD274 EBI3 CCL4L2 TNC CCL3 SOD2 SLC2A1 TTC39B UNC13A TNF TNIP3 CKB FAM186B TNFAIP6 MT1A CD80 PMAIP1 TREM1 CXCL1 TRAF1 ABTB2 SERPINA1 HCAR3 HCAR2 CPAMD8 MCOLN2 DUSP8 TNFSF15 MN1 AKT3 GCH1 PTGS2 CLEC4E COL1A1 CCR7 GCNT4 KYNU FAM124A GBP4 IL15 PTGDS CYP7B1 CCL20 LCNL1 CDC42EP2 IL1A CCL4 COXFA4L3 IRAK2 ADORA2A PTGES COL13A1 LAMP3 ARHGAP23 CFB CCL5 KCNF1 SHISA2 CRIM1 NR4A2 AMZ1 N4BP3 SGPP2 IL23A SLC6A16 GP1BA APOL3 AREG H4C14 FAIM2 KLF5 APOBEC3A IL15RA RGS16 TNFRSF4 JAG1 ITGA1 JCAD CCL3L3 BAALC TIFA INHBA ELOVL7 MEF2B CXCL8

Column: EMMM-14-e15888-s001.docx-0-Gene_ID
Caption: the immune response to pathogens and cytokine signaling (Fig 2A and B and Table **EV1**)  Table EV1  Click here for additional data file
Genes (84): TNF TNIP3 TIFA RGS16 CXCL1 FAM124A CKB CCL4L2 AMZ1 HCAR2 INHBA CCL3 NR4A2 KYNU CDC42EP2 GBP4 CCR7 SGPP2 SHISA2 TNC CCL4 TTC39B MN1 ABTB2 SLC2A1 CPAMD8 TRAF1 CD80 IL15RA IL23A JCAD CXCL8 IL1B MCOLN2 SERPINA1 AKT3 AREG KLF5 PMAIP1 TNFSF15 EBI3 HCAR3 GCNT4 PTGDS TNFAIP6 N4BP3 ADORA2A CCL5 FAIM2 COL1A1 APOL3 LCNL1 CD274 TNFRSF4 ARHGAP23 CLEC4E COL13A1 SLC6A16 CYP7B1 CCL20 BAALC ITGA1 IL15 KCNF1 JAG1 GP1BA ELOVL7 COXFA4L3 PTGS2 CCL3L3 IL1A IRAK2 TREM1 UNC13A PTGES DUSP8 FAM186B CFB MT1A CRIM1 H4C14 GCH1 LAMP3 APOBEC3A
